Paper: PMC6532155
Gene lists read by software from the paper's tables and supplementary files (Rummagene). Names were converted to human gene symbols, whatever the organism studied; row order is not kept.

Column: 12864_2019_5736_MOESM3_ESM.xlsx-Candidate_genes-Gene_Name; 12864_2019_5736_MOESM3_ESM.xlsx-All_SNPs_on_the_candidate_genes-GeneName; 12864_2019_5736_MOESM3_ESM.xlsx-All_SNPs_on_the_candidate_genes-GeneName_1
Caption: traits were used according to previous studies of gene/protein expression profiles. A total of 66.**3**  The third group of SNPs which related to 861 candidate genes. The information of 861 candidate genes and 118.4 K SNPs selected were provided. (XLSX 6645 kb)
Genes (835): AACS ABCD3 ABHD3 ACAA2 ACAD11 ACAD9 ACADL ACAN ACBD5 ACO2 ACOD1 ACOX1 ACSL1 ACTA1 ACTN2 ACTR3 ADA ADD1 ADGRL4 ADH5 ADIPOQ ADIPOR1 ADPRHL1 ADRB1 ADSL AGO2 AHCY AHSG AK1 AKAP12 AKR1D1 AKT1 ALAS1 ALB ALDH6A1 ALDH7A1 ALG13 ALOX5 ALPL AMPD1 ANGPTL4 ANKRA2 ANKS1A ANO5 ANP32E ANXA1 ANXA10 ANXA11 ANXA13 ANXA5 ANXA6 AP2M1 APOA1 APOA5 APOB APOBEC2 APOBEC4 APOH APOLD1 AR ARFGAP3 ARFIP1 ARHGAP17 ARHGDIB ARL6IP5 ARPC3 AS3MT ASAH1 ATP10A ATP11A ATP5F1A ATP6AP1 ATP6V1C1 ATP9A ATXN10 B3GALNT2 B3GLCT BARD1 BASP1 BCHE BICD2 BIN1 BMP15 BNIP3L BOC BOD1L1 BPGM BRCA2 BRD2 BTRC C1QBP C1S C4BPA CA2 CAB39 CALB1 CALB2 CALCOCO2 CALML4 CAPN1 CAPN2 CAPRIN1 CARD8 CASQ2 CAV1 CAV2 CAVIN1 CAVIN4 CCDC191 CCN2 CCNF CCNG1 CCNG2 CCT2 CCT6A CCT7 CD34 CD36 CDC26 CDC42EP3 CDH13 CDON CEBPZ CEP57 CEPT1 CETP CFL2 CH25H CHAC1 CHPT1 CHSY1 CIDEA CKAP4 CKB CKMT2 CLIC3 CLINT1 CLK1 CLN8 CMAS CMPK1 CMPK2 CNMD CNTN1 CNTNAP1 COBL COL12A1 COL1A2 COL20A1 COL28A1 COL3A1 COL4A1 COL6A1 COLEC12 COMP COPS2 COQ5 CORO2B COX4I1 CPS1 CREM CRH CRHR1 CRHR2 CRYL1 CTBP1 CTHRC1 CTLA4 CUL3 CXCR4 CYB5R2 CYP11A1 CYP17A1 CYP26A1 CYP27A1 CYP27C1 DAGLB DDRGK1 DECR1 DEGS1 DENND2C DERA DES DGAT2 DGKZ DHRS13 DHX15 DIAPH1 DIPK1B DLD DMD DNAJC21 DNPEP DOCK4 DPP6 DPT DPYSL3 DROSHA DTNA DUSP10 DYNLT3 ECHS1 EEF1B2 EEF2 EFEMP1 EFHD2 EGR1 EHHADH EIF4A2 EIF4ENIF1 EIF4G1 ELAC2 ELAVL4 ELN EMC2 EMILIN2 ENO1 ENPP4 ENTPD1 EPAS1 EPB41 EPHA5 ERG ERRFI1 ESCO2 ESD ESR1 ESR2 ESRRG ESYT2 ETFA ETFDH EVI2A EXOC6 EXOSC1 EXOSC9 EZH1 F13A1 FAABTP FABP2 FABP3 FABP4 FABP6 FABP7 FADS1 FADS2 FAM20A FAM20B FAM20C FAS FBLN1 FBN1 FDFT1 FDPS FEZ1 FGA FGL2 FH FHL1 FILIP1 FKBP4 FNDC1 FOS FOSL2 FREM2 FSCN1 FSHR FSTL1 FUBP1 FUCA1 FXYD6 GABARAPL1 GALC GALNT5 GAMT GAPDH GART GATA6 GATM GC GDPD5 GEM GFUS GHR GJA1 GLB1 GLO1 GLT8D2 GNB1 GNE GORASP1 GOT1 GOT2 GPATCH2L GPC3 GPI GPR141 GPR37L1 GREM1 GSN GTF2H4 HACD1 HADH HADHA HADHB HAPLN3 HBG2 HBZ HDAC2 HERC4 HIBADH HIF1A HK1 HMBS HMGB1 HMGCR HMGCS1 HMGN1 HMGN3 HNRNPA2B1 HNRNPA3 HNRNPAB HNRNPH1 HNRNPH3 HNRNPM HNRNPU HOXB5 HP1BP3 HPGDS HS1BP3 HSD17B7 HSDL1 HSP90AA1 HSP90B1 HSPA4 HSPA4L HSPA8 HSPA9 HSPB1 HSPD1 HSPH1 HTR1F IAH1 ICMT IFI27L2 IFITM5 IFT140 IFT56 IFT88 IGF2R IGFN1 IGSF21 IL18 ILKAP INF2 INTS13 IPMK IPO7 ITGA11 ITPRID2 JAK1 JDP2 JPT1 KARS1 KCTD1 KCTD18 KIF5B KIN KIT KITLG KLF11 KLF15 KLF2 KLF5 KLF6 KPNA2 KPNA4 LAMA2 LAMA4 LAMB1 LAMP1 LAP3 LAPTM4B LCAT LCORL LDB2 LDB3 LDHA LGALS1 LGALS3 LGALS8 LIAS LMBR1 LMNB2 LPIN2 LPL LRATD2 LRP12 LRPAP1 LRRFIP2 LRWD1 LSAMP LSM7 LSS LTA4H LUM MACROH2A2 MAPK1 MAPK14 MAPRE1 MAPT MATR3 MBOAT2 MCAM MCFD2 MCM2 MCM4 MCM6 MDH2 ME1 MEF2D MFAP5 MGLL MGP MGST1 MGST2 MLF1 MMP17 MRPS2 MRPS6 MSC MSMB MSRB3 MTPN MUSTN1 MVD MYBPC1 MYBPH MYCN MYD88 MYH7B MYL1 MYOM1 MYOM3 MYOZ1 MYOZ3 NAA15 NAP1L1 NAV3 NCF4 NDEL1 NDUFS1 NEGR1 NES NEXN NFATC1 NFKBIA NHSL2 NID1 NID2 NIT2 NKX2-1 NNT NOG NONO NPC1 NPC2 NPM1 NPPB NR2E1 NR3C1 NR3C2 NRBP2 NUCLEOLIN NUMA1 OBSCN ORAI2 OSBP2 OSBPL10 OSBPL11 OSBPL2 OSBPL6 OSR2 OXCT1 PABPC1 PACSIN2 PACSIN3 PAFAH1B2 PALB2 PALLD PAOX PAQR7 PARD6B PCBD1 PCDH7 PCNA PCOLCE2 PDCD10 PDCD6IP PDGFA PDHB PDIA3 PDK4 PDLIM5 PECR PEMT PEX5 PEX5L PEX7 PGAM1 PGK1 PGM1 PGR PGS1 PHF14 PHGDH PHKA1 PHKB PHOSPHO2 PHYKPL PI16 PI4KA PIGA PIGM PIGN PIK3CB PIK3CD PIP4K2A PIP4K2B PIP5K1C PLA1A PLA2G4A PLA2G7 PLAGL2 PLCB1 PLCB4 PLCL2 PLCXD1 PLCXD2 PLCZ1 PLEK PLEKHA1 PLEKHA3 PLS3 PLTP PMP2 PMP22 PNRC2 POLR3H PPARD PPARGC1A PPARGC1B PPIA PPIB PPIC PPP1CB PPP1R3A PPP3CB PRDX1 PRDX6 PRELID3B PRELP PRKACB PRKAR2B PRKCH PRPSAP1 PRPSAP2 PRR5 PRRX1 PSAP PTDSS2 PTEN PTGDS PTGES PTP4A1 PTPN13 PTPRJ PWWP2B PYGB PYGL QDPR QKI RAB21 RAB23 RAB3B RAB5A RABIF RAD17 RALB RALBP1 RANBP1 RAP1B RARB RASSF3 RBP2 RBP4 RBP5 RBP7 REEP1 RET RFK RFT1 RFTN1 RGS1 RGS2 RGS4 RHOJ RILPL1 RILPL2 RIPK2 RMP64 RNF7 RNPEPL1 ROCK1 ROCK2 RPF2 RPL10A RPL13 RPL14 RPL18A RPL31 RPL3L RPL4 RPL6 RPL7 RPL9 RPLP0 RPS11 RPS13 RPS15A RPS16 RPS29 RPS3 RPS3A RPS6KC1 RPS8 RRBP1 RSRC2 RTN4 RTN4RL2 RUNX1T1 RWDD4 RXFP1 RXRA RXRG S1PR1 SALL4 SARDH SATB1 SBNO1 SCARA5 SCD SCP2 SDF4 SDHD SEC22C SEC23A SEC63 SEH1L SEMA6D SEPSECS SERPINA4 SERPINC1 SERPINE2 SF3A3 SFRP2 SGK3 SGPL1 SH3BGRL SH3GL1 SH3GL3 SH3PXD2A SH3PXD2B SHH SLA SLC16A6 SLC1A2 SLC25A4 SLC35H1 SLC6A17 SLCO2A1 SLMAP SMCR8 SMOC1 SMPDL3A SMYD1 SMYD5 SNAP47 SNAP91 SNCA SNCAIP SNRK SNRPE SNTB1 SNX1 SNX10 SNX14 SNX17 SNX2 SNX21 SNX27 SNX3 SNX30 SNX4 SNX5 SNX7 SOAT1 SOCS1 SOCS2 SOCS3 SOD3 SORBS2 SPART SPECC1L SPP1 SPTAN1 SPTB SPTBN1 SRL SRP54 SSB ST8SIA6 STAT3 STAU1 STK39 SUCLA2 SULT1B1 SULT1E1 SWAP70 SYNPO TAB3 TAGLN TAPT1 TBC1D4 TCF3 TCF7L2 TCIM TCIRG1 TENT2 TEX2 TF TGFB3 TGFBI TGIF1 TGM2 TGM4 THRSP THY1 THYN1 TIAL1 TJP1 TLN1 TLN2 TLR4 TMEM119 TMEM123 TMEM150C TMEM35B TMOD1 TMOD3 TMPO TMSB4X TMTC4 TNFRSF11A TNFSF10 TNNC1 TNNC2 TNNI2 TNNT3 TPCN1 TPI1 TPM1 TPM4 TPPP TPST1 TPT1 TRAF6 TRIB2 TRIM27 TRMT61B TRPV1 TSEN54 TSHB TSPAN14 TSPAN18 TTC8 TXNDC9 TYRO3 UACA UAP1L1 UBE4B UBL3 UCHL5 UFM1 UNC45B UQCRC2 UQCRH USP10 USP25 USP49 UTRN VAMP1 VAV3 VCAM1 VCP VDAC1 VDAC2 VIPAS39 VPS35 VTN WAC WAPL WDFY1 WIPF2 WNT16 WNT5A WSCD2 XPOT YAP1 YME1L1 YWHAE YWHAH YWHAZ ZBTB11 ZBTB16 ZBTB48 ZC3H12A ZDHHC8 ZEB1 ZEB2 ZFAND1 ZNF277 ZNF302 ZNF326 ZNF692
